Paper: PMC6498975
Gene lists read by software from the paper's tables and supplementary files (Rummagene). Names were converted to human gene symbols, whatever the organism studied; row order is not kept.

Column: cmar-11-2449.nxml--Gene_Symbol
Caption: while other S100 family members were not detectable in either RT4 or M-RT4 cells (**Table 2**)  The differential expression of S100 family in M-RT4 and RT4 cellsS100A16S100A13S100A2S100PS100A11S100A4S100A6S100A10
Genes (8): S100A10, S100P, S100A16, S100A6, S100A4, S100A11, S100A13, S100A2
